Paper: PMC6017312
Gene lists read by software from the paper's tables and supplementary files (Rummagene). Names were converted to human gene symbols, whatever the organism studied; row order is not kept.

Column: molecules-23-00352.nxml--Target_Gene
Caption: 15 potential targets were selected and their roles in liver diseases are summarized in **Table 2**  The information of major potential targets of JGB in liver diseasesCYP2E1PPARDIGF1TPOANXA1ADIPOQPROCCCL5FOXP3IL10IL6SREBF1TNFCD34TGF-β
Genes (14): TNF, CD34, TPO, SREBF1, FOXP3, ADIPOQ, PPARD, CCL5, ANXA1, CYP2E1, IL10, IGF1, IL6, PROC
